Gene lists read by software from the paper's tables and supplementary files (Rummagene). Names were converted to human gene symbols, whatever the organism studied; row order is not kept.

Genes (19): B2M, BNIP3, BNIP3L, CALCOCO2, DNM1L, FIS1, FUNDC1, GABARAPL1, MAP1LC3B, MFN1, MYH7, OPA1, OPTN, PINK1, PPIA, PRKN, RPL13A, RPLP0, SQSTM1
Column: 41598_2018_33471_MOESM1_ESM.docx-0-Target
Caption: 0.259, p = 0.014, and Parkin (ρ = −0.209, p = 0.049) (Supplementary Fig. **1A–D**)  Supplementary material and methods

Genes (19): B2M, BECN1, BNIP3, BNIP3L, CALCOCO2, DNM1L, FIS1, FUNDC1, GABARAPL1, MAP1LC3B, MFN1, MYH7, OPA1, OPTN, PINK1, PPIA, PRKN, RPL13A, RPLP0
Column: 41598_2018_33471_MOESM1_ESM.docx-0-Ensembl_identifier
Caption: 0.259, p = 0.014, and Parkin (ρ = −0.209, p = 0.049) (Supplementary Fig. **1A–D**)  Supplementary material and methods

Genes (6): BNIP3, BNIP3L, DNM1L, FUNDC1, GABARAPL1, SQSTM1
Column: 41598_2018_33471_MOESM1_ESM.docx-1-Target
Caption: 0.259, p = 0.014, and Parkin (ρ = −0.209, p = 0.049) (Supplementary Fig. **1A–D**)  Supplementary material and methods

Paper: PMC6177478
